Gene lists read by software from the paper's tables and supplementary files (Rummagene). Names were converted to human gene symbols, whatever the organism studied; row order is not kept.

Genes (9): JAG1, SPARC, CDH1, STEAP1, PDGFRB, SERPINE1, DSC2, FN1, TMEM132A
Column: pone.0039766.s008.docx-0-Gene_Symbol
Caption: in 231MYOF-KD cells compared with controls, although no significant change was found for vimentin (**Table S1**)  Reported is an alphabetical listing of genes with Cp values less than 30 cycles for at least one of the samples and with fold changes of ≥ ± 2-fold. Fold change for genes up-regulated in MYOF-deficient MDA-MB-231 cells are in bold, while the down-regulated genes are in italics.(DOCX)  Click here for additional data file

Genes (10): MMP10, MMP13, MMP7, MMP12, MMP9, MMP8, MMP2, MMP3, MMP1, MMP11
Column: pone.0039766.s009.docx-0-MMP
Caption: commercial extracellular matrix and adhesion molecules array to profile the expression of MMP genes (**Table S2**)  Reported are fold changes at the mRNA level, along with each MMP’s known ECM substrates [54] . MMPs with Cp values less than 30 cycles for at least one of the samples are formatted in bold (MMP1, MMP10, MMP11, and MMP14). Fold change for genes down-regulated in MYOF-deficient MDA-MB-231 cells are in italics.(DOCX)  Click here for additional data file

Paper: PMC3384637
